Paper: PMC6022996
Gene lists read by software from the paper's tables and supplementary files (Rummagene). Names were converted to human gene symbols, whatever the organism studied; row order is not kept.

Column: biomolecules-08-00042.nxml--Protein_Symbol
Caption: characterized examples of the calcium-binding IDPs involved in biomineralization are described below (summarized in **Table 1**)  The best characterized calcium-binding proteins involved in biomineralizationOPN (SSP1)DMP1MEPEBSPDSPPAMELXStmOMM-64
Genes (5): AMELX, DMP1, DSPP, IBSP, MEPE
